Paper: PMC6823876
Gene lists read by software from the paper's tables and supplementary files (Rummagene). Names were converted to human gene symbols, whatever the organism studied; row order is not kept.

Column: fonc-09-01063.nxml--Genes_selected_for_validation
Caption: regulation there were 2/6 with p < 0.05, and 3/6 with p < 0.10 (**Table 3**)  Relative expression, enriched functional categories according to GO annotations and clinical relevance of validated genes accordig to FXIII-A protein expression patternsANGPTL2EHMT1F13A1FOXO1HAP1NUCKS1NUP43PIK3CGPLAC8RAPGEF5SEMA6ASPIN1TRHWASF2
Genes (44): NUP43, GIGYF2, GIGYF1, F13A1, DHX36, SPIN1, TAOK1, PAK2, EHMT1, BCL2L1, RORA, ING5, RAPGEF5, SART3, INTS3, PKN2, TRH, RC3H1, AKAP13, POLDIP3, CASP2, SEMA6A, NUCKS1, MAP4, KHDRBS1, HAP1, WAC, CX3CR1, SECISBP2L, FOXO1, JMJD1C, CCL5, PIK3CG, CEP43, PLAC8, MAGOH, CD3G, IL7R, DFFA, ANGPTL2, ZC3H11A, CLSTN1, SRSF5, WASF2

Column: fonc-09-01063.nxml--Gene
Genes (14): F13A1, NUCKS1, HAP1, ANGPTL2, EHMT1, NUP43, WASF2, PIK3CG, TRH, FOXO1, SPIN1, PLAC8, SEMA6A, RAPGEF5
